Source: Rummagene, which extracts columns of genes from supplementary tables. Genes are given as human symbols even where the study used another organism, and not in the table's order.

Genes (35): ASMTL, ETV6, EBF1, PHF6, IL7R, CDKN2A, CREBBP, JAK1, SETD2, NSD2, PTPN11, PTEN, FLT3, VPREB1, ASXL3, NOTCH1, CCND3, EZH2, PIK3R1, BCL11B, TP53, ASXL2, DNMT3A, NRAS, PDGFRA, KRAS, SH2B3, DNMT1, ZEB2, PAX5, STAT5B, MYC, EP300, BRAF, RPL10
Column: 41598_2024_79733_MOESM2_ESM.xlsx-Suppl_Table_S2-Unnamed_2; 41598_2024_79733_MOESM2_ESM.xlsx-Suppl_Table_S2-Unnamed_16

Genes (102): RUNX1, IKZF1, CTCF, TYK2, STAT3, GATA3, CREBBP, TBL1XR1, TUSC3, FBXW7, NT5C2, BRAF, DNMT1, ARID1A, JAK2, KMT2D, STAT5B, ATRX, EZH2, KRAS, BCL2, PDGFRA, LEF1, BCL2A1, PRPS1, IKZF2, BCORL1, STAT5A, MPL, RB1, USP7, GATA1, CCND3, DNMT3A, ASXL3, USP9X, MSH6, NTRK3, IL7R, MYC, NOTCH2, NOTCH1, STAT1, SMARCC2, PAG1, BTK, CDKN2B, CBL, RPL10, KDM6A, BCL2L2, PTPN11, IDH2, ASXL2, CDKN2A, ZFP36L2, DNM2, PAX5, ASMTL, ABL1, IDH1, NCOR1, JAK3, ABL2, TP53, SH2B3, STAT2, NR3C1, NF1, VPREB1, GNAO1, KIT, FLT3, EBF1, JAK1, ZEB2, BCL9, UBA2, PIK3R1, BCL6B, KMT2A, IKZF3, CRLF2, DDX3X, U2AF1, DOT1L, TCF3, NRAS, WT1, BCL11B, NOTCH3, KMT2C, PTEN, ETV6, EP300, NSD2, SETD2, SMARCA4, BCL9L, PHF6, USH2A, RPL22
Column: 41598_2024_79733_MOESM2_ESM.xlsx-Suppl_Table_S6-Supplementary_Table_S3_List_of_genomic_regions_covered_by_the_QIASeq_targeted_DNA_Custom_Panel

Paper: PMC11574027
